Paper: PMC6262006
Source: Rummagene, which extracts columns of genes from supplementary tables. Genes are given as human symbols even where the study used another organism, and not in the table's order.

Column: Table_1.DOCX-0-Gene_Symbol
Caption: Having shown the subtype-specific CAP**1**  Click here for additional data file
Genes (48): ACBD4 ACTR2 ACTR3 ACVR1 ADAM19 ADAMTS2 AKIRIN1 ANTXR1 ARPC2 ARSB BACH1 CALD1 CALHM5 CALU CAPZA1 CCNYL1 CEMIP CORO1C ENTPD7 FAP FBN1 FN1 FUZ HIVEP2 HRH1 INHBA IQGAP1 ITGB1 ITGB6 KAT2A KPNA3 LHFPL2 LIMS1 LOX MFSD2A NECAB3 NID2 PICALM PLAU PLXNC1 PSMD5 RLF RNF11 RRAGC SH3GLB1 TRAM2 WNT2 ZMPSTE24
